Gene lists read by software from the paper's tables and supplementary files (Rummagene). Names were converted to human gene symbols, whatever the organism studied; row order is not kept.

Genes (12): UNC45B, MYO1D, PRR14L, CEP112, MINAR1, COTL1, CREB3L3, PCDH11X, HORMAD2, CDYL2, NWD1, DOCK11
Column: 41598_2022_24642_MOESM1_ESM.pdf-22-NRXN3_LOC112268125
Caption: Descriptive parameters for selected characteristics of the study participants are presented in Supplemental Table **S1**  Supplementary Information

Genes (45): RNF7, CDCP1, ULK4, EXOSC7, SLC9C1, FNDC3B, SKIL, SCN5A, ARIH2, STRIT1, CADPS, FHIT, CFAP92, PCCB, SIDT1, FOXP1, CACNA2D3, ZNF80, ALS2CL, DOCK3, MSL2, GXYLT2, DNAH12, DBR1, PRKCI, CSNK2A2IP, EPHA6, ROBO2, TRANK1, SLC9A9, HGD, ROPN1, ADCY5, SPICE1, SETD2, PLCH1, DLEC1, CHCHD6, PLXNA1, SERPINI1, GRK7, PROS1, SLC12A8, CFAP44, RPN1
Column: 41598_2022_24642_MOESM1_ESM.pdf-50-CMTM7
Caption: Descriptive parameters for selected characteristics of the study participants are presented in Supplemental Table **S1**  Supplementary Information

Genes (36): AADACL4, UBR4, MUL1, TMCO4, CTRC, RCC2, AADACL3, KAZN, PRDM2, EPHA2, TCEA3, PDPN, HSPG2, ARHGEF10L, EPHB2, KDM1A, CROCC, IGSF21, TNFRSF1B, MACO1, FAM43B, RCAN3, RAP1GAP, TNFRSF8, IFNLR1, NBPF1, KIF17, TEX46, UBXN11, PLA2G5, PADI4, ECE1, PADI2, HTR1D, SRRM1, VWA5B1
Column: 41598_2022_24642_MOESM1_ESM.pdf-83-PLOD1
Caption: Descriptive parameters for selected characteristics of the study participants are presented in Supplemental Table **S1**  Supplementary Information

Genes (45): NT5DC4, GLI2, RANBP2, PROM2, MAL, AFF3, ANKRD36, KANSL3, TBC1D8, IWS1, FBLN7, ST6GAL2, MAP3K2, DPP10, LOC105373989, CFAP221, CNTNAP5, CRACDL, CHST10, IL1R1, GCC2, NPAS2, LONRF2, REV1, CNNM4, IL1R2, BIN1, TMEM131, RGPD3, TMEM87B, RGPD8, MGAT4A, MAP4K4, VWA3B, C2orf76, FER1L5, TMEM182, SCTR, ACTR3, RGPD6, RALB, FAM178B, SH3RF3, UXS1, SAP130
Column: 41598_2022_24642_MOESM1_ESM.pdf-93-RN7SL575P
Caption: Descriptive parameters for selected characteristics of the study participants are presented in Supplemental Table **S1**  Supplementary Information

Genes (40): CENPC, FRYL, AMTN, UBA6, METTL14, DCK, C4orf36, FRAS1, KIT, BMPR1B, AREG, MAPK10, ARHGEF38, MCUB, ANK2, INTU, HERC5, KDR, UGT2B15, TSPAN5, RNF150, PABPC4L, ERVMER34-1, AFG2A, AFF1, CRACD, SLC39A8, AP1AR, PARM1, ADGRL3, ANXA3, GNRHR, CCSER1, PRDM5, ANXA5, GRID2, FAM13A, SEC24D, RAP1GDS1, CFAP299
Column: 41598_2022_24642_MOESM1_ESM.pdf-102-ATP10D
Caption: Descriptive parameters for selected characteristics of the study participants are presented in Supplemental Table **S1**  Supplementary Information

Genes (32): HFM1, FNBP1L, KCND3, UBE2U, ST6GALNAC3, ANKRD13C, RPF1, NDC1, VAV3, MSH4, CACHD1, AK5, PTBP2, BRDT, MAGI3, DNAI4, TYW3, SYT6, LRRC8D, CEPT1, DENND2C, EEIG2, DNAJC6, AK4, SLC25A24, CDC14A, LHX8, DYNLT5, SLC44A5, FGGY, GLIS1, ALG14
Column: 41598_2022_24642_MOESM1_ESM.pdf-167-GLIS1
Caption: Descriptive parameters for selected characteristics of the study participants are presented in Supplemental Table **S1**  Supplementary Information

Genes (29): SMARCC1, DNAH1, PRICKLE2, PTH1R, ANO10, LIMD1, ERC2, LARS2, NBEAL2, ZNF589, SCN10A, SLC25A20, DLEC1, MAP4, SLMAP, SLC38A3, DNAH12, DCAF1, ABHD6, MAPKAPK3, CACNA2D3, ULK4, DHX30, SETD2, PRKAR2A, CCR3, CADPS, ITGA9, KIF15
Column: 41598_2022_24642_MOESM1_ESM.pdf-178-RNA5SP128
Caption: Descriptive parameters for selected characteristics of the study participants are presented in Supplemental Table **S1**  Supplementary Information

Genes (28): BLNK, CHST3, KCNMA1, PRKG1, LRMDA, PCGF5, CCDC6, MYOF, BICC1, TLL2, CDH23, DLG5, SPOCK2, CCSER2, HTR7, ZMIZ1, CTNNA3, PCDH15, RHOBTB1, NRG3, GRID1, MACROH2A2, PRXL2A, MICU1, ZCCHC24, BMPR1A, CYP2C19, CAMK2G
Column: 41598_2022_24642_MOESM1_ESM.pdf-207-ASAH2B
Caption: Descriptive parameters for selected characteristics of the study participants are presented in Supplemental Table **S1**  Supplementary Information

Genes (34): PDCD11, CPN1, GFRA1, PTPRE, TEX36, CLRN3, COL17A1, RBM20, HPSE2, UROS, GPR26, ATE1, BTBD16, ADAM12, RGS10, HABP2, INPP5F, FGFR2, ABLIM1, TAF5, MCMBP, VTI1A, DOCK1, SHTN1, SLF2, ATRNL1, CACUL1, SH3PXD2A, TIAL1, CTBP2, SFXN3, AFAP1L2, C10orf90, ARMH3
Column: 41598_2022_24642_MOESM1_ESM.pdf-208-TM9SF3_NPM1P26
Caption: Descriptive parameters for selected characteristics of the study participants are presented in Supplemental Table **S1**  Supplementary Information

Genes (30): MED13, PCTP, GNA13, MAP2K6, MSI2, UBE2O, TEX14, PITPNC1, CDC42EP4, TTYH2, SAP30BP, MILR1, TNRC6C, TANC2, SEC14L1, SDK2, DNAH17, METTL2A, RGS9, PRKCA, SLC39A11, ABCC3, MMD, MARCHF10, AMZ2, DHX40, NUP85, PPM1E, YPEL2, CYTH1
Column: 41598_2022_24642_MOESM1_ESM.pdf-231-ZNF652
Caption: Descriptive parameters for selected characteristics of the study participants are presented in Supplemental Table **S1**  Supplementary Information

Genes (25): TIMP2, MC2R, LDLRAD4, CANT1, ASPSCR1, ENOSF1, LAMA1, EIF4A3, MYOM1, RBFOX3, ENPP7, THOC1, TBCD, COLEC12, TBC1D16, DLGAP1, RPTOR, MC5R, CCDC57, PTPN2, RNF213, RAB12, PTPRM, SLC38A10, CLUL1
Column: 41598_2022_24642_MOESM1_ESM.pdf-232-USP36
Caption: Descriptive parameters for selected characteristics of the study participants are presented in Supplemental Table **S1**  Supplementary Information

Genes (30): ATP8B1, GAREM1, RPRD1A, SLC35D4, ST8SIA5, PIK3C3, CTIF, MAPRE2, TXNL1, ZNF396, ZNF521, BCL2, CCDC102B, EPG5, PHLPP1, ARK2N, DCC, RIT2, NEDD4L, MYO5B, SETBP1, ARK2C, HMSD, CELF4, ESCO1, TNFRSF11A, LAMA3, PMAIP1, OSBPL1A, DYM
Column: 41598_2022_24642_MOESM1_ESM.pdf-233-LOC105372003_LOC105372003
Caption: Descriptive parameters for selected characteristics of the study participants are presented in Supplemental Table **S1**  Supplementary Information

Genes (31): FANCB, PRRG1, REPS2, TASL, KDM6A, ARSL, PUDP, DGKK, FUNDC1, GPR143, FRMPD4, DMD, ATP6AP2, MID1, ARHGEF9, NBDY, DIPK2B, CASK, IL1RAPL1, PDK3, LANCL3, TBL1X, CFAP47, DHRSX, TSPAN7, WNK3, MAGED1, SPIN3, ACOT9, BCOR, VCX3A
Column: 41598_2022_24642_MOESM1_ESM.pdf-246-AKAP17A_ASMT
Caption: Descriptive parameters for selected characteristics of the study participants are presented in Supplemental Table **S1**  Supplementary Information

Paper: PMC9691628
